Source: Rummagene, which extracts columns of genes from supplementary tables. Genes are given as human symbols even where the study used another organism, and not in the table's order.

Genes (6): CFTR GUSB MYCN SLC16A2 TBX22 TFRC
Column: 1471-2407-9-239.nxml--Gene_of_interest

Paper: PMC2720985
